Gene lists read by software from the paper's tables and supplementary files (Rummagene). Names were converted to human gene symbols, whatever the organism studied; row order is not kept.

Genes (236): AAK1, ACAP1, ADGRG1, AGAP2, AK4, ANKRD1, ANKRD13A, ANXA3, AREG, ARHGEF26, ARL4C, ATF7IP2, BCL2L11, BCL3, BMP6, BNIP3, BRCA1, BUB1, BUB1B, CACHD1, CBLB, CCDC198, CCL22, CD70, CD83, CEBPD, CEMIP2, CENPF, CEP55, CEP76, CHCHD7, CIP2A, CITED2, CKAP2L, CLEC4E, CNNM4, COXFA4L3, CSF2, CTH, CTSK, CUZD1, CX3CL1, CXCL3, CXCL6, CYB5D1, CYP24A1, DBR1, DDIT4, DDR1, DENND2C, DEPDC1, DIPK2A, DKK1, DLGAP5, DNAJB1, DUSP8, EBI3, ECT2, EDN1, EEIG1, EFNA1, EFNB2, EGR2, EIF4B, EIF4EBP2, ELF3, ELOVL4, ELOVL6, ENO2, ERCC6L, ERF, EVA1A, FAM111B, FBLIM1, FBXL20, FBXO33, FOS, FRMD6, FRMD8, FST, GAN, GAREM1, GAS2L3, GCLC, GCLM, GLCCI1, GPHRA, GRB7, GTF2B, H2AC15, H2BC18, H4C14, HCAR1, HILPDA, HK2, HMMR, HMOX1, ID2, IDI1, IGFL1, IL1B, IL32, IL7R, IRF2BP2, ISCA1, ISG20L2, KCTD11, KHDRBS3, KIF14, KIF23, KRT16, KRT17, KRT34, LAMB3, LIF, LMCD1, LOX, LPIN1, LSMEM1, MARCHF8, MEF2D, MEGF9, MERTK, MIDEAS, MINPP1, MKI67, MMP1, MMP10, MMP3, MOB3C, MYLIP, NAV3, NCAPG, NEK2, NINJ1, NIPAL4, NR4A2, NUAK2, NXF1, OLFM2, OSBPL11, OXTR, P4HA1, PCF11, PDGFB, PDK1, PDZK1IP1, PER1, PFKFB4, PHLDA3, PIK3R1, PIK3R3, PLAT, PLCB4, PLEKHG2, PLEKHM1, PLEKHM3, PODXL, POFUT4, POGLUT2, POLA1, PPP1R18, PPP1R3C, PRDM1, PRKCA, PRSS22, PTCH1, PTP4A3, PXDC1, RAI14, RASD2, RASSF5, RIPK4, RND1, RNF103, RRM2, RSRP1, RUMY4, S100A3, SAMD4A, SELE, SEMA4C, SERPINA3, SERPINB9, SERPINH1, SERPINI1, SLC2A1, SLC33A1, SLC35D1, SLC6A14, SLC6A8, SMIM14, SPATA31G1, SPRY4, SRGN, STAT5A, STC1, STC2, STK17B, STX4, SYDE1, TAGLN, TAS2R4, TENT5C, TFRC, TGFB1I1, TGFB2, TICAM1, TLE1, TM4SF18, TMEM131L, TNFAIP6, TNFRSF11B, TNFSF18, TOP2A, TRAF1, TRIP6, TSGA10, TTLL3, UBALD1, ULBP3, ULK1, USP38, VAMP1, VLDLR, WDCP, ZC3H7B, ZC3HAV1, ZCCHC14, ZNF253, ZNF426, ZNF48, ZNF487, ZNF724, ZNF737, ZSWIM6
Column: main.nxml--Symbol
Caption: endothelial cells stimulated with IL-1β for 1, 3 and 6 h are shown in **Table 1**  Differentially expressed genes in Aminaphtone-treated vs. untreated IL-1β-stimulated ECV304 endothelial cellsFC 1 hAAK1ACAP1AGAP2AK4ANKRD1ANKRD13AANXA3AREGARHGEF26ARL4CATF7IP2BCL2L11BCL3BMP6BNIP3BRCA1BUB1BUB1BC14orf105C15orf48C1orf63C2orf44C3orf58C7orf53C9orf131CACHD1CBLBCCL22CD70CD83CEBPDCENPFCEP55CEP76CHCHD7CITED2CKAP2LCLEC4ECNNM4CSF2CTHCTSKCUZD1CX3CL1CXCL3CXCL6CYB5D1CYP24A1DBR1DDIT4DDR1DENND2CDEPDC1DKK1DLEU1DLGAP5DNAJB1DUSP8EBI3ECT2EDN1EFNA1EFNB2EGR2EIF4BEIF4EBP2ELF3ELMSAN1ELOVL4ELOVL6ENO2ERCC6LERFEVA1AFAM102AFAM111BFAM46CFAM72DFBLIM1FBXL20FBXO33FLJ36840FOSFRMD6FRMD8FSTFUT11GANGAREMGAS2L3GCLCGCLMGLCCI1GPR56GPR89AGRB7GTF2BHCAR1HILPDAHIST1H2AKHIST2H2BFHIST2H4AHK2HMMRHMOX1ID2IDI1IGFL1IL1BIL32IL7RIRF2BP2ISCA1ISG20L2KCTD11KDELC1KHDRBS3KIAA0922KIAA1524KIF14KIF23KLRAP1KRT16KRT17KRT34LAMB3LIFLMCD1LOC100130713LOC440896LOXLPIN1MARCH8MEF2DMEGF9MERTKMINPP1MIR29AMKI67MMP1MMP10MMP3MOB3CMYLIPNAV3NCAPGNEK2NINJ1NIPAL4NR4A2NUAK2NXF1OLFM2OSBPL11OXTRP4HA1PCF11PDGFBPDK1PDZK1IP1PER1PFKFB4PHLDA3PIK3R1PIK3R3PLATPLCB4PLEKHG2PLEKHM1PLEKHM3PODXLPOLA1PPP1R18PPP1R3CPRDM1PRKCAPRSS22PTCH1PTP4A3PXDC1RAI14RASD2RASSF5RIPK4RND1RNF103RRM2S100A3SAMD4ASELESEMA4CSERPINA3SERPINB9SERPINH1SERPINI1SLC2A1SLC33A1SLC35D1SLC6A14SLC6A8SMIM14SNHG12SNORA61SNORD105SNORD13P2SNORD14ESNORD22SNORD28SNORD30SNORD31SNORD32ASPRY4SRGNSTAT5ASTC1STC2STK17BSTX4SYDE1TAGLNTAS2R4TFRCTGFB1I1TGFB2TICAM1TLE1TM4SF18TMEM2TNFAIP6TNFRSF11BTNFSF18TOP2ATRAF1TRIP6TSGA10TTLL3UBALD1ULBP3ULK1USP38VAMP1VLDLRZC3H7BZC3HAV1ZCCHC14ZNF253ZNF426ZNF48ZNF487PZNF724PZNF737ZSWIM6

Paper: PMC4957571
